Gene lists read by software from the paper's tables and supplementary files (Rummagene). Names were converted to human gene symbols, whatever the organism studied; row order is not kept.

Genes (67): MYCN, BRAF, HSPA4, MAP3K7, RNF31, CASP8, SIRT2, FLT3, APP, IDH2, SQSTM1, STAT3, TSC1, HDAC9, IPMK, BCL2L11, SIRT3, TNFRSF1B, TERT, BNIP3, RIPK3, TNFRSF1A, ALK, RIGI, OTULIN, TNFSF10, MPG, USP22, TARDBP, FASLG, HSP90AA1, FADD, TLR3, MYC, FAS, TNF, PLK1, BACH2, SLC39A7, ID1, EGFR, AXL, CYLD, TRIM11, ITPK1, GATA3, CD40, IDH1, CFLAR, ATRX, TRAF2, STUB1, MAPK8, KLF9, DIABLO, BCL2, TNFRSF21, SPATA2, MLKL, SIRT1, PANX1, DNMT1, HAT1, LEF1, RIPK1, CDKN2A, ZBP1
Column: DataSheet1.CSV--characteristics; Table1.XLSX-Sheet1-Gene_ID
Caption: Click here for additional data file

Paper: PMC9403718
